Gene lists read by software from the paper's tables and supplementary files (Rummagene). Names were converted to human gene symbols, whatever the organism studied; row order is not kept.

Genes (6): GC HSPA1A MFRP MMP9 MTHFR TEAD1
Column: mv-v19-128.nxml--SNP

Paper: PMC3559095
